Gene lists read by software from the paper's tables and supplementary files (Rummagene). Names were converted to human gene symbols, whatever the organism studied; row order is not kept.

Genes (6): S100A8 LCN2 TFF1 CCL11 DHRS9 NOS2
Column: MI2025-6631637.nxml-Table_2-Model

Genes (5): MMP1 TMEM252 S100P GZMB HCAR3
Column: MI2025-6631637.nxml-Table_2-Gene

Genes (6): DUOX2 CXCL11 LCN2 S100P S100A8 CXCL1
Column: MI2025-6631637.nxml-Table_2-Model_1

Genes (5): FCGR3A TMEM252 CCL11 NTS DUOXA2
Column: MI2025-6631637.nxml-Table_2-Gene_1

Genes (6): NOS2 PI3 TFF1 CCL11 LCN2 CXCL1
Column: MI2025-6631637.nxml-Table_2-Model_2

Genes (6): CXCL11 SLC6A14 S100A8 DUOX2 DUOXA2 DHRS9
Column: MI2025-6631637.nxml-Table_2-Gene_2

Paper: PMC11991868
